Paper: PMC8255626
Gene lists read by software from the paper's tables and supplementary files (Rummagene). Names were converted to human gene symbols, whatever the organism studied; row order is not kept.

Column: Table_3.docx-0-Antibodies
Caption: for imaging. The results calculated by Image J. The antibody information is shown in **Supplementary Table 3**  Click here for additional data file
Genes (5): GAPDH, POU5F1, SOX2, SOX4, ZEB1
